Paper: PMC5968201
Source: Rummagene, which extracts columns of genes from supplementary tables. Genes are given as human symbols even where the study used another organism, and not in the table's order.

Column: Data_Sheet_2.XLSX-miR326_CancerGCTargetScan-Gene_Symbol
Caption: The BC cohort dataset provided a steady state of miR-1**2**  Click here for additional data file
Genes (35): CBFA2T3, CDK4, CIC, CNBP, DNAJB1, ERBB4, ERC1, FAT3, FGFR1, HNRNPA2B1, HOXC11, KCNJ5, KDM5C, LASP1, LPP, MAPK1, NCOR1, NONO, NRAS, PAX5, PAX8, PIK3CB, PRKACA, QKI, SETD1B, SH2B3, SIRPA, SRGAP3, STAT6, STK11, TAL1, TMEM127, TNC, TPM3, VTI1A

Column: Data_Sheet_2.XLSX-miR326_CancerGCTargetScan-Translocation_Partner
Caption: The BC cohort dataset provided a steady state of miR-1**2**  Click here for additional data file
Genes (12): DNAJB1, ETV1, KMT2A, MYB, NAB2, NUP98, PPARG, PRKACA, RAF1, TCF7L2, TFE3, USP6

Column: Data_Sheet_2.XLSX-miR126_CancerGeneCensusTargetSc-Gene_Symbol
Caption: The BC cohort dataset provided a steady state of miR-1**2**  Click here for additional data file
Genes (8): AKT2, CRTC3, HERPUD1, HIF1A, LPP, PDGFRB, PIK3R1, TRAF7

Column: Data_Sheet_2.XLSX-miR9_CancerGeneCensusTargetSc-Gene_Symbol
Caption: The BC cohort dataset provided a steady state of miR-1**2**  Click here for additional data file
Genes (108): A1CF, ABI1, ABL2, AFF1, AMER1, AR, ARID1A, ARID1B, ASXL1, ASXL2, ATF1, BCL6, BCLAF1, BRAF, BRD4, CBL, CCDC6, CDC73, CDH1, CDH11, CDX2, COL1A1, CPEB3, CREB3L2, CXCR4, DCC, DCTN1, DDX3X, DGCR8, DICER1, DNAJB1, EBF1, ELL, EPAS1, EPHA7, ERG, EXT1, FAM135B, FOXO1, FOXO3, FOXP1, FSTL3, GOPC, GRIN2A, H3-3B, HMGA2, HOOK3, HOXA11, HSP90AA1, IGF2BP2, IL6ST, KDM5A, KIAA1549, KNSTRN, LASP1, LHFPL6, LIFR, LPP, LSM14A, MAF, MAML2, MAP2K2, MAP3K1, MLLT3, MYH11, MYH9, NCOA2, NCOR2, NDRG1, NFIB, NOTCH2, NPM1, PAX5, PBRM1, PCM1, PDGFRB, PIK3CB, PLAG1, PRDM1, PRRX1, PTCH1, PTEN, PTPRK, PTPRT, QKI, RALGDS, RANBP2, RHOA, RUNX1, RUNX1T1, SALL4, SH2B3, SHTN1, SMARCE1, SMC1A, SRC, SRGAP3, STRN, TAL2, TBL1XR1, TENT5C, TET2, TFRC, TGFBR2, TNC, TPM3, UBR5, ZFHX3

Column: Data_Sheet_2.XLSX-miR9_CancerGeneCensusTargetSc-Translocation_Partner
Caption: The BC cohort dataset provided a steady state of miR-1**2**  Click here for additional data file
Genes (25): ALK, BCL6, BRAF, CBFB, CCND1, CIITA, ERG, ETV6, FUS, HMGA2, IGH, KMT2A, MAST2, MYB, NUP98, NUTM1, PAX5, PLAG1, PRKACA, RAF1, RET, ROS1, RSPO3, TRB, USP6

Column: Data_Sheet_1.XLSX-miR126_TCGA_negCorrelated-gene
Caption: To identify the cellular pathways and processes regulated by expression of miR-**1**  Click here for additional data file
Genes (655): ABCF1, ABCF3, ABHD17C, ABHD8, ACBD3, ACBD6, ACTG1, ACTL6A, ADAM19, ADAM8, ADAMTS7, ADAR, ADIPOR1, ADPRS, ADSS2, AEBP1, AKT1, ALDH18A1, ALDH1B1, ALDOA, ALYREF, ANAPC11, AP1M2, AP2M1, APEX2, APH1A, APOO, ARF1, ARF4, ARFGAP1, ARHGAP39, ARNT2, ARSI, ARSL, ASF1B, ASPSCR1, ATF5, ATG101, ATG4D, ATIC, ATP13A1, AURKB, AXIN1, B3GNT9, B4GALNT4, BABAM1, BAK1, BANF1, BAX, BCL2L12, BCL3, BCL9, BGLAP, BGN, BOLA2, BRMS1, C11orf24, C19orf53, C1QTNF3, C1QTNF6, C1orf35, C5orf46, C6orf132, CA9, CACFD1, CACNB3, CALR, CALU, CAPG, CARM1, CBX8, CCDC51, CCN4, CCNB1, CCNB2, CCNF, CCT3, CD276, CD9, CDC20, CDCA3, CDCA4, CDCA5, CDCA8, CDCP1, CDH11, CDH2, CDK16, CDKN2A, CDKN3, CDT1, CEMIP, CENPF, CENPP, CERCAM, CFL1, CHAF1A, CHD4, CHEK1, CHERP, CHPF, CHPF2, CHST6, CHTF18, CIART, CILP2, CKAP4, CKS2, CLCN2, CLDN7, CLEC11A, CLEC5A, CLK2, CMKLR2, CNOT3, CNPY2, COA6, COL10A1, COL11A1, COL12A1, COL1A1, COL1A2, COL5A1, COL5A2, COL8A1, COL8A2, COLGALT1, COMP, COPA, COPB2, COPE, COPG1, CORIN, CRB3, CREB3L1, CSTF2, CTHRC1, CTTN, CUTA, DAP, DAPK3, DCBLD1, DDX39A, DDX41, DDX49, DEGS2, DEPDC7, DIABLO, DIAPH3, DLGAP5, DLX3, DNAH14, DNASE2, DNMT1, DNMT3A, DNTTIP1, DPCD, DPP3, DPY30, DRAP1, DTL, DTYMK, DVL3, DYNC2I2, E2F1, ECE2, ECT2, EDN2, EFNA1, EFNA4, EGLN3, EHMT2, EIF4A3, EIF6, ELAVL1, ELOB, ELOF1, EMC9, EME1, ENAH, ENO2, ENTPD7, EPRS1, EPS15L1, EPYC, ERH, ESM1, ETV7, EVPL, EXO1, FAAP100, FAAP24, FADD, FAM111B, FARP1, FARSA, FBN2, FBXL6, FBXW9, FCGR1A, FDX2, FEN1, FIBP, FKBPL, FLAD1, FLVCR1, FN1, FNDC1, FOXM1, FSAF1, FTSJ1, FUS, FZD2, GAPDH, GARIN5A, GET3, GFUS, GINS1, GINS2, GIPC1, GJB2, GLIS2, GLRX5, GMPPA, GORASP2, GPR68, GREM1, GTF2IRD1, GTPBP3, H1-0, H1-10, H2AC18, H2AC8, H2BC9, H3-3A, HAUS8, HDGF, HELLS, HES6, HGS, HJURP, HMG20B, HMGA1, HMGB3, HNRNPA2B1, HNRNPU, HOMER3, HOXC11, HSD17B6, HSPA1A, HSPA1B, HSPBP1, IDH2, IFI6, IGFL2, IGSF3, IGSF9, IL4I1, ILF2, ILF3, INHBA, INTS7, IPO4, IPO9, IQGAP3, ISG15, ISG20L2, ITGA11, JMJD4, JPT1, KCNS3, KDM5B, KEAP1, KIF11, KIF18B, KIF20A, KIF22, KIF23, KIF26B, KIF2C, KIF4A, KIFC1, KLC2, KLK4, KMT5C, KNOP1, KPNA2, KRT18, KRT8, LAGE3, LAS1L, LCMT1, LDHA, LEMD2, LLGL2, LMNB1, LMNB2, LMO7, LONP1, LOXL2, LRRC15, LRRC42, LSM14B, LSM4, LSR, LYSMD1, MAGED1, MAPK13, MAPKAPK2, MARCHF9, MAZ, MBOAT2, MBOAT7, MCM2, MCM3, MCM4, MEA1, MED26, MELK, MEN1, MEX3D, MFAP2, MFSD12, MICAL2, MIX23, MLF2, MLLT11, MMP1, MMP11, MMP13, MMP14, MOGS, MORF4L2, MORN3, MRGBP, MRPL14, MRPL17, MRPL3, MRPL47, MRPL51, MRPL55, MRPL9, MRPS34, MST1R, MTX1, MUC1, MYBL2, MYDGF, NAA60, NABP2, NACC1, NAT14, NAXE, NCAPH, NDUFA13, NDUFS8, NEK2, NKD2, NME1, NOP56, NR2F6, NREP, NSD2, NTMT1, NUAK2, NUDT1, NUDT3, NUF2, NUP210, NUP62, NUSAP1, NVL, OLR1, OSCAR, OTUB1, OTUB2, P3H1, P3H3, P3H4, P4HA1, P4HA2, P4HA3, P4HB, PAFAH1B3, PAK4, PAQR4, PARN, PARP1, PAX9, PCGF1, PCNA, PCNX3, PFDN2, PFDN6, PFKFB4, PFN1, PGAP6, PGK1, PHKG2, PIAS4, PIK3R2, PITX1, PKM, PKMYT1, PKN1, PKP3, PLAU, PLAUR, PLIN3, PLK1, PLOD1, PLPP4, PLXNA3, PMF1, POC1A, POGK, POGLUT2, POLA2, POLD1, POLD2, POLE2, POLR2H, POP7, PPAN, PPAN-P2RY11, PPM1G, PPME1, PPP1CA, PPP1R14B, PPP2R1A, PPP4C, PRC1, PRCC, PRDX2, PRKCSH, PRORP, PRPF19, PRR19, PRSS53, PSMA6, PSMB5, PSMC4, PSMD4, PSRC1, PTBP1, PTK7, PTMA, PTMS, PTTG1, PTTG1IP, PYCR1, PYGO2, RAB25, RAB3A, RAB3D, RAB8A, RABIF, RACGAP1, RAD54L, RAE1, RAI14, RALY, RAVER1, RBBP7, RBM10, RBM14, RBM4, RCC2, RECQL4, RFXANK, RHOD, RITA1, RMI2, RNASEH2A, RNF187, RNF31, RNF40, RNFT2, RNPS1, ROMO1, ROR2, RPN1, RPP21, RPS6KB2, RPUSD1, RTKN, RUSC1, RUVBL1, RUVBL2, S100A14, S100A16, SAC3D1, SACK1D, SACK1H, SALL4, SAMD1, SAP30, SAPCD2, SBK1, SCAF1, SCAMP3, SCNM1, SCT, SCYL1, SDC1, SEC13, SEC61A1, SERPINH1, SF3B4, SFPQ, SH3BP5L, SH3GL1, SHB, SHMT2, SIAH2, SIM2, SIPA1L3, SIRT6, SIX4, SLC11A1, SLC12A8, SLC16A3, SLC2A1, SLC35A2, SLC38A5, SLC39A3, SLC39A7, SLC6A9, SMARCA4, SMARCB1, SMPD4, SMS, SMYD3, SNAP47, SNRPB, SNRPC, SNRPE, SNRPF, SNRPG, SOX12, SOX4, SPAG4, SPC24, SPC25, SPINT2, SPNS1, SPOCD1, SPP1, SRP54, SRRM5, SRRT, SRSF9, ST6GAL2, STIL, STIP1, STX10, STXBP2, SUGCT, SUGP1, SULF1, SYNDIG1, TACC3, TADA3, TARS2, TBC1D10B, TBCE, TBL1XR1, TBL3, TCF3, TDRKH, TEAD4, TEDC2, TFG, TFRC, THBS2, THOC6, TIMELESS, TIMM17B, TIMM29, TIMM50, TK1, TLE6, TMEM132A, TMEM134, TMEM14A, TMEM158, TMEM79, TMEM9, TNFSF4, TOP2A, TPI1, TPRN, TPX2, TRAF2, TRAIP, TREM1, TRIB3, TRIM11, TRIM28, TRIM59, TRMT112, TROAP, TSEN34, TTLL12, TUBB, TUBB3, TUFT1, TXNDC17, U2AF2, UBA1, UBAP2L, UBE2C, UBE2I, UBE2S, UBE2T, UBL4A, UBL5, UHRF1, UNC5B, UQCC2, UQCC3, URB2, USP5, VAV2, VKORC1, VMO1, VPS37C, VPS52, VPS72, WDHD1, WDR24, WDR46, WDR5, WDR62, WNT2, WNT7B, YIF1A, YIF1B, YIPF2, YTHDF1, YY1AP1, ZBTB12, ZBTB9, ZFPL1, ZMYND19, ZNF239, ZNF444, ZNF469, ZNF48, ZNF579, ZNF653, ZNF668, ZNF672, ZNF687, ZSWIM4

Column: Data_Sheet_1.XLSX-xVal_TCGA_lentiviral_neg_mir126-Gene
Caption: To identify the cellular pathways and processes regulated by expression of miR-**1**  Click here for additional data file
Genes (14): B4GALT4, CD9, COL8A2, FIZ1, KIFAP3, LYSMD1, MED12L, PIGM, PIK3R2, PWWP2B, RAMP1, SLC7A5, XRCC1, YIF1B
